Paper: PMC7131892 (part 180 of 222)
Gene lists read by software from the paper's tables and supplementary files (Rummagene). Names were converted to human gene symbols, whatever the organism studied; row order is not kept.

Column: NIHMS1554664-supplement-Sup_DataSet_6.xlsx-GO_Neuron_ASD-Unnamed_40
Genes (107): ABCB1, ABCC9, ACACB, ADAMTS18, ALKBH4, AZGP1, B4GALT4, BABAM1, BBOX1, BCL10, BMP6, CAMKK2, CAPZA1, CDC20, CDH3, CDK4, CLASP2, CTTNBP2, CYP27B1, DHFR, DHPS, DHRS9, DNAJA3, DUSP3, EEF1B2, EIF2AK4, EIF3I, EIF5A2, ELMO2, EMX1, ETFDH, FMO5, GFI1, GTF2F1, GYS1, HACE1, HDAC1, HHEX, HSPA5, IARS2, IL10RB, IL12RB2, KCNJ5, MARK1, MGAT5B, MTF2, MTOR, MYO1G, NEFM, NF2, NFATC4, NKX2-2, NSMF, NUP50, OGG1, OLFM2, OSBPL8, OTUB1, PDE8A, PEMT, PFKP, PITPNB, PKN1, PKN2, POLM, PPM1E, PRDX3, PRKAR2A, PRKCD, PRSS37, PSMC6, PSME4, PTH1R, QPRT, RAB29, RBM27, RCHY1, RHOT1, RIMS1, RNF24, SCN5A, SLC26A1, SLC36A2, SLC37A1, SLC52A1, SLK, SMAD5, SPG11, SREBF1, SRSF3, SSX2IP, SYCP3, SYN3, TAF4B, TAS2R30, TBC1D14, TBC1D5, TM6SF2, TMOD2, TNFAIP3, TNFSF11, TOP2A, TPX2, TRMT44, TSC1, ZNHIT6, ZPR1

Column: NIHMS1554664-supplement-Sup_DataSet_6.xlsx-GO_Neuron_ASD-Unnamed_41
Genes (103): ACSBG1, ACTG1, ACTN2, AKT2, ALKBH5, ANAPC5, ANKLE1, ANO10, ANXA1, APOH, ARL1, ATP1B3, BAX, BCL6, BRPF3, CASP8, CCDC126, CEACAM1, CGAS, CNR2, CREB1, CSK, CTDSP2, CTNNA2, CTNNB1, EGLN3, EIF2B4, ELP1, ENO2, ERBB3, FMOD, FSTL3, FYCO1, GFI1, GRIN2D, HABP4, HAMP, IGF2BP2, IL20, ITGA2, JAG1, KLC3, KLF4, LMO3, LRAT, MAPKAP1, MAPKAPK5, MARK2, MEGF10, MIB1, MMACHC, MOCS3, MORC1, MS4A2, MTIF2, MYC, NETO1, NUP188, OGFOD2, OR7G1, OTUD4, OVOL2, PALLD, PCDH17, PDCD10, PIN1, PML, POLE, PSMC1, PTGS2, PTK2B, RAMP2, RERE, RFC4, RHOH, ROPN1B, RPL18, SCD5, SLC6A9, SMAP2, SMYD2, ST20-MTHFS, SVIL, TAS2R31, TEK, TMED9, TMEM63B, TMX3, TNFRSF1A, TNS2, TRAF5, TRIM46, TRPV4, TUBA4A, UBQLN1, UCHL5, USO1, USP38, USPL1, VAMP8, VPS18, WDR35, WDR4

Column: NIHMS1554664-supplement-Sup_DataSet_6.xlsx-GO_Neuron_ASD-Unnamed_42
Genes (104): ADAM23, ADCY7, AHCTF1, ARAP3, ARID1A, ATP2B1, BEST1, BRAP, BRAT1, BUD23, CALCOCO2, CBLIF, CCNK, CDO1, CFL2, CIB2, CNN2, CPSF4, CRIPT, CRY2, CYLD, DNM1, DPAGT1, DPYD, EIF2AK1, EIF5A, ENO1, FDFT1, FER, FERMT3, FSD1, GPATCH2, GPI, GPS1, HEMK1, HENMT1, HOXD10, HS3ST2, HSP90AB1, ID2, IFT43, ISYNA1, ITGA8, KCNA5, KCNJ8, KDM1B, KDM3A, KIF18A, LAPTM4B, MAP2K1, MED20, MGLL, MIB1, MICAL2, MTRF1, MYO7A, NF1, NKX6-1, OPRM1, OR2M5, PARP1, PDIA3, PDXP, PFKP, PKM, PML, PMVK, PPP2R2D, PRDM16, PRIMPOL, PRKCD, PRKCQ, PSMB5, PTAFR, PTPN6, RAB11FIP4, RAB38, RAB8A, RAC2, RAD51, RASGRF2, SEC14L2, SIRT1, SLC6A17, SMAD3, SNCA, SORT1, TAF12, TAF4B, TAS2R38, TBC1D22B, TESC, TESK2, TMOD3, TSG101, TYK2, UBAC2, UBE2H, UBE2I, USP47, UVRAG, WDR48, WFIKKN1, WNT11

Column: NIHMS1554664-supplement-Sup_DataSet_6.xlsx-GO_Neuron_ASD-Unnamed_43
Genes (99): ABCD4, ABL1, ACAT1, ACTA1, ALKBH3, APBA1, BAG5, BFAR, CAMKMT, CBFB, CD59, CDC5L, CHST3, CLTA, CSNK2A2, CTDNEP1, CYBA, DNAJA1, DNAJB2, DOLK, EGR2, EPAS1, ETF1, EXOC4, FCER1G, GATA3, GCDH, GHSR, GRM5, GSK3A, HABP4, HACD3, HDAC4, HDGFL3, HRAS, HRC, HSD17B12, HVCN1, IDO1, JAK3, KCNJ2, LIMS1, LRP1, MAP2, MAPKAPK3, MICALL1, MOCS1, MOV10L1, MRPL28, MTO1, MVD, MYH14, NCS1, NHERF2, NPS, NUCLEOLIN, NUDC, NXN, P2RX7, P2RY1, P3H1, PCSK4, PDE10A, PIGR, PKM, POLN, PRKCA, PRKCD, PTP4A1, RAB7A, RASD2, RBL1, REPS1, RHOT1, RLF, RNF112, ROCK2, SAMTOR, SCN2A, SIRT1, SLC22A11, SLC37A4, SLC7A11, SLITRK3, SOX15, SS18, STX17, TBC1D1, TCN1, TMEM100, TMEM106B, TRNT1, TYW1, URB1, USP21, USP32, USP7, VCP, YY1

Column: NIHMS1554664-supplement-Sup_DataSet_6.xlsx-GO_Neuron_ASD-Unnamed_44
Genes (98): ABCB11, AJUBA, ALG12, ANK3, ARRB1, ATP8A1, BHLHE41, BMERB1, CCT4, CDK4, CFHR5, CHPF, CLIP2, COPS5, CUBN, CXCL12, DAPL1, DHX29, DLAT, DNM1L, DNM2, DYNC2I1, ENO1, EP300, ESCO1, EXOSC7, FBXL5, FCN1, FLRT3, GABARAPL1, GAK, GAPDHS, GPLD1, GRM5, HPS1, HR, JAK2, KCNJ2, KCNQ1, KDM3A, KDM6B, KLC1, KMT2A, MAEA, MAPK8IP3, MESP1, METTL21A, METTL2B, MICAL1, MOGAT3, MOV10L1, MPL, MYH15, NCF4, NEURL1, NFKBIA, NGEF, NOS1, NRP1, NUP205, OGFOD1, PAWR, PDE1A, PEX14, PIAS4, PLA2G10, POLR3F, PP2D1, PTAFR, PTEN, RAD51C, RAN, RCC2, RDX, RFK, RHOT1, RNF20, RTEL1, SETD1A, SLBP, SMARCD3, SNX21, SUMO2, SYNPO, TLE2, TNFAIP6, TNNT3, TRIP13, TXNDC2, UFD1, USP19, USP33, VAV2, VPS36, WRN, XRN1, YEATS4, ZFPM2

Column: NIHMS1554664-supplement-Sup_DataSet_6.xlsx-GO_Neuron_ASD-Unnamed_45
Genes (98): ACACB, ACSL1, ADGRL1, ALOX5AP, AOX1, ASAP3, BRD1, CACYBP, CALR, CANX, CCL7, CDC34, CDC6, CELA1, CELF3, CEP97, CHRNA3, CLIC4, CLTC, CNOT3, CPLANE2, CPSF2, CTNNA2, CTNNB1, CYP20A1, CYTH1, DAZAP1, DNAJA1, DNAJB2, DNM1, DNMT3A, EIF2B3, EXOSC7, EXOSC9, EYA4, FBXW4, FLRT1, GBA2, GNAT1, GOLGA5, HABP4, HRAS, IFT22, IL1B, INSR, KCNS1, LAMP3, LMOD2, LRRK2, MAML1, MLH1, MYH10, MYO9B, NAMPT, NSF, NXNL1, P2RY1, PCLAF, PELP1, PIBF1, PLAA, PLCD4, PLEK2, PPP1CC, PPP3CA, PPP3CB, PRDX1, PRKAG2, PSAT1, PSME2, PTGIS, RANBP1, REV1, RHOD, RTP3, SDC4, SDCBP2, SELENBP1, SETD7, SHC1, SLC9A1, SMARCA4, SMPD2, SNCA, SPTBN1, ST6GALNAC3, TBC1D12, TET2, THRAP3, TRIM28, TRMT10B, TRPV4, TSFM, TUBA4A, UBASH3B, UBE2J1, VPS33A, YOD1

Column: NIHMS1554664-supplement-Sup_DataSet_6.xlsx-GO_Neuron_ASD-Unnamed_46
Genes (96): ACTN1, ADORA2A, AGAP3, AGO2, ANKLE1, ANP32E, AP1M2, APOE, ARHGAP28, ARRB2, ASNS, ATP12A, B4GALT1, BCO1, CAPN3, CCR2, CDC23, CDC42, CDC42SE1, CDC50A, COL6A2, CPNE6, CRKL, CRYAB, CYP1A2, DCUN1D5, DNMT1, DUSP11, EFNA5, ELF3, ELOVL6, ENTPD5, ETFA, FAM170B, FGFR2, FIG4, FRK, GCK, GDNF, GLI1, GLRX, GTF3C1, H2AX, HELLS, HS3ST3B1, IL6, INO80, INSR, ITGA4, JMJD1C, KCNC1, KCNN2, KIF1C, LEF1, MAP1LC3B, MAPK1, MCTP1, METTL3, MKKS, MYBPH, MYH6, NAALAD2, NAGLU, NEURL1, NOLC1, NSD3, OGDH, OR1Q1, P4HA1, PARK7, PDK1, PIK3C3, PIN1, PITX3, POLR1E, PRKACA, PRKCA, PSMA7, PUM2, RAC2, REST, RGS2, RHOA, RPL6, SF3A1, SLC19A3, SLC61A1, SPART, SRM, SYK, TAOK2, UBB, UNG, USP18, VCPKMT, VIL1

Column: NIHMS1554664-supplement-Sup_DataSet_6.xlsx-GO_Neuron_ASD-Unnamed_47
Genes (95): ACTR5, ACVR2A, AFF4, ALDH1L2, APOB, APOC1, APOD, APP, ARSB, ASH1L, ATF4, ATOH8, ATP1B2, ATP2B4, CARD10, CCND1, CCS, CFL1, CLCNKA, CTH, CXADR, CYTH4, DCAF1, DHCR7, DHX30, DPYSL2, EGLN1, EIF2S2, EPM2A, EPN2, ETNK2, EVI5, EXOSC5, FGFR3, FHOD3, FICD, FOS, GALK1, GMIP, GNAO1, GRIN1, HAND2, HIP1, IFT20, IGSF9B, IL1B, ITK, JAG1, KCNA5, KDM2A, KIF1A, KRAS, LILRB2, LRRC4, MAPKAPK5, MYC, NAGLU, NAT10, NT5C2, NUP35, OR4K2, OSBPL3, PANK1, PDE1A, PDE3A, PGM5, PIK3CA, PNPT1, POGZ, POLH, PPOX, PPP3CA, PPP3R1, PRDM14, PRKACA, PRKAG2, PSMA1, PTGIS, RALB, RGS4, RNF112, SH3GLB1, SLC2A5, SLC30A10, SNRPD1, SNW1, TDG, TFIP11, TIGAR, TOP2B, TRIM37, TRMT61A, TRPV4, UBE2J1, USP7

Column: NIHMS1554664-supplement-Sup_DataSet_6.xlsx-GO_Neuron_ASD-Unnamed_48
Genes (94): ABL1, ACAD8, ACSS1, AGO3, ALDH3A2, ALKBH8, ARF3, ARL2, ATG12, ATP1B1, ATXN7, BBOX1, BNIP3, CACNG6, CDC34, CITED2, DDX46, DYNC1I2, EDN1, EEF1AKMT1, EFNB3, FCGR2B, FKBP6, GABRD, GATA5, GCAT, GCK, GNAS, GNAT1, GORASP1, GRAP2, HSPD1, IFT22, IL13, INHA, KDM4D, KLK8, LCMT2, LDLR, MALT1, MAP1LC3A, MAP1S, MARK2, MED31, MEF2C, MEGF11, MICAL1, MOV10L1, MRGBP, MRPS33, MSRB3, MTHFS, MYO1B, MYPN, NCOA1, NDUFS7, NR1H2, OPA1, OR10A5, OSTC, OVOL1, PABPC1, PADI2, PDE10A, PEX14, PHF10, PLK2, PML, POLD4, POLG, PPARGC1A, PPFIA3, RAB34, RAN, RFTN1, RGS1, RNF4, ROCK1, S100A10, SAXO6, SLC4A10, SLC8A2, SMUG1, SNUPN, SP1, ST3GAL3, SUN2, THBS1, TIGAR, TMEM109, TP53INP2, USP14, WASF2, ZP4

Column: NIHMS1554664-supplement-Sup_DataSet_6.xlsx-GO_Neuron_ASD-Unnamed_49
Genes (92): ACKR3, ACTR10, APOE, ATG2A, ATP1A4, ATPSCKMT, C9orf72, CADPS2, CAMSAP2, CAPZA3, CASP8, CASQ1, CBL, CDC42, CDKN2A, CECR2, CLCN1, CLOCK, CSRNP1, CTCFL, DCTN3, DDX1, DDX17, DMTN, ELOF1, FGFR3, FN1, FPGS, GAPDH, GLRB, GNAI2, HMGB2, HNRNPD, HRH1, IL31RA, IQCF1, JUP, KCNC3, KCNJ10, KDM5B, KLRK1, LDB1, LIPT1, MAP1B, METTL15, MIMS2, MSRA, MTMR2, NCF1, NFATC1, NFKBIE, NMRK1, OMD, OR2D2, OSBPL6, OST4, PABPC4, PIKFYVE, PLA2G15, POLE, PPARG, PSEN1, PTGES3, PTPN4, PVR, RAN, RANGAP1, RELA, RERG, SETD6, SGSM3, SLC26A2, SMAD7, SMC5, SMURF2, SREBF1, SYT5, TBC1D2, TET1, TMOD3, TNRC6C, TOM1L1, TP63, TPH1, TRAK2, TSPO, TXK, USP7, XDH, XRCC5, ZEB2, ZNF593

Column: NIHMS1554664-supplement-Sup_DataSet_6.xlsx-GO_Neuron_ASD-Unnamed_50
Genes (91): AARS1, ABRA, ACADVL, ACOX1, ACTB, ADAM11, AGAP2, AMBRA1, AOX1, APPL2, ARID5B, BLOC1S1, BMP4, CBX4, CBY1, CCNT2, CD36, CD46, CHMP4C, CNGA4, CNTN2, DDX4, DDX43, DLX2, DPPA3, EEFSEC, EGFR, EGLN3, EPB41L3, FECH, FMN1, FTO, GLRX5, GNA11, GNB3, GPHRB, GPS2, GRIN3B, GSC, GUCY2D, HIP1R, HNRNPK, HSP90AA1, INO80C, INVS, KDM5A, KIF13A, KIF20A, MAP6D1, MTDH, MTRR, NCAN, NPLOC4, NRBF2, NRP1, NRP2, OPRM1, OR4D6, OSM, PDGFB, PGM1, PHF21A, PLPP3, PNPO, POLR2D, PPM1G, PPP3CA, PRMT6, PTPRF, RAD51AP1, RAMAC, RPL31, SCN1A, SIRT4, SIX4, SLC1A3, SLC35B2, SMARCC1, SMPDL3B, SOS2, SPTB, SYT17, TARBP2, TOPAZ1, TRAF6, UBE2I, UNC13A, USP10, WNT10B, WSB1, ZAP70

Column: NIHMS1554664-supplement-Sup_DataSet_6.xlsx-GO_Neuron_ASD-Unnamed_51
Genes (89): ACTL6A, ACTN1, ANK2, APC2, APOBEC1, APOBEC2, APP, ARHGAP5, ASPH, ATOH1, ATP8A2, BDKRB1, BHLHE40, CASQ1, CDO1, CEACAM1, CNOT4, CPLANE2, CREB1, CYP2W1, DLG4, DYNC1LI2, EIF5A, EME1, EPHA4, EXOC5, EYA1, FKBP1A, GALK1, GATA4, GMPPA, GNPTAB, GSK3B, ISG15, ITPR1, JUN, JUP, KCNH3, KIF13A, LAPTM4B, LRP12, MEIOC, MLH1, MMAB, MTSS2, MVB12A, MYO1A, MYO9B, NDFIP1, NFIB, NFKBIA, NOS3, OR51E2, P4HA3, PAG1, PANK4, PDE1A, PDPR, PICALM, PIP4K2A, PLPP1, POLDIP3, PPP3CC, PRKCD, PRKDC, RAC1, RALB, RDX, RNF20, RSRC1, SHISA7, SLC35D2, SLC4A5, SMARCA2, SOBP, SUN3, TET3, THRA, TNP1, TNRC6A, TPI1, TRAK2, TRIOBP, TRMT61B, TUT7, TXNRD2, UBE2D3, ULK2, USP31

Column: NIHMS1554664-supplement-Sup_DataSet_6.xlsx-GO_Neuron_ASD-Unnamed_52
Genes (88): AAK1, ABCB11, ABCG5, ACTA1, AGAP3, ALDH1L1, ALKBH2, APOBEC3A, BMP7, BTBD10, CACNA1C, CCDC88A, CCL21, CCN1, CCP110, CHMP2B, CHSY1, CTBP2, CTTN, DCUN1D2, DIS3, DOHH, DOT1L, EIF4E2, ENO3, EPHB2, EPO, FGF22, FIG4, GNPTAB, GRB2, GZMA, HNRNPD, HSP90AA1, ICAM3, IRAG2, KCNK1, KDF1, KDM1B, KIF23, LIMS2, LMO2, LMOD2, LRRC8B, MAPK14, METAP1, MPL, MRM3, NFE2L2, NOTCH3, NR4A2, NTSR1, OR51I1, OXTR, P2RX4, PACSIN2, PAK5, PDE1B, PDHA2, PDIA2, PGM1, PLCL1, PLOD2, POLE3, PRKAG1, PUS7, RAB1A, RAB23, RANBP1, RHOA, RNF20, SELENOS, SHISA6, SNX14, SNX16, SNX5, SORBS1, SPAG6, SUN1, SYCP1, TDRD9, TRIM2, TTC28, UVRAG, VLDLR, VTI1A, WDR35, XPO1

Column: NIHMS1554664-supplement-Sup_DataSet_6.xlsx-GO_Neuron_ASD-Unnamed_53
Genes (89): ABCB1, AGT, ALDOC, AP1S3, APOBEC3F, ARHGEF2, ARHGEF7, ARRDC3, AVP, BABAM1, BARHL2, BCAN, BSPRY, CALM2, CAMK2A, CBFB, CDHR2, CPEB2, CTTN, CYP2E1, DAB2IP, DAZL, DCTN3, DHRS9, DHX9, DNAJC6, ELOVL7, ERRFI1, FBXW7, FCER1A, FIG4, FKBP6, GSDMD, GYS2, HBZ, IFT172, IRGM, ITGAV, KAT6B, KDM8, KPNA2, KRAS, LDHD, LEF1, MAPK15, MED16, MIS18A, MMUT, MTMR2, MYO1E, MYO1G, NDUFAF4, NF1, OR51Q1, P2RX7, P4HB, PALS1, PIAS4, PIK3C3, PLOD1, POLR3A, PPARG, PPME1, PRRX1, PTBP2, RAB15, RAE1, REEP3, RNF8, RPP38, SEPTIN3, SFN, SIRT1, SLC22A12, SMARCC2, SYK, TAB1, TBC1D10A, TLN2, TRMT112, TTBK1, TTLL5, TUT7, UBA52, UCHL1, USP8, UTRN, WBP11, WIPI2

Column: NIHMS1554664-supplement-Sup_DataSet_6.xlsx-GO_Neuron_ASD-Unnamed_54
Genes (85): ABCD4, ACSL6, ACTR2, AGO1, ALOX15B, ANXA1, APOD, ARC, ARF3, ATG16L1, ATP13A2, BUB3, C9orf72, CAMK4, CCDC181, CCT8L2, CDIP1, CHST5, DAB2, DENR, DIMT1, DUS2, EFL1, ENO1, ESYT2, FERMT1, FGF12, FLAD1, GATA4, GNG12, GPLD1, GSTK1, GSTO1, HBZ, HCN4, HPD, ITCH, JDP2, KDM4E, LLGL2, LPO, MBD4, MORC3, MYH9, NOLC1, NPM2, OXT, P2RY12, PAK2, PAXBP1, PDXP, PGM5, PHF5A, PIBF1, PLCB1, PLEKHA4, PLPPR5, POLR2D, PPARGC1A, PPP2CB, PSMC5, PTGS2, PVR, RAB1A, RAD1, RASGEF1B, RB1, SCN1A, SERPINF1, SERTAD2, SH3BP1, SH3GLB1, SIRT2, SLC8A2, SLIRP, SYTL2, TFEB, TFPT, TGFB1, THBS1, TNPO1, TNR, TRIM3, TRMT10C, UBR4

Column: NIHMS1554664-supplement-Sup_DataSet_6.xlsx-GO_Neuron_ASD-Unnamed_55
Genes (87): AASDHPPT, ACOX2, ACVR1B, ALKBH4, APOBEC3C, ARHGEF18, ARL3, ARL8A, BRD1, CDC20, CDH5, CENPE, CHST12, CNNM1, CYP19A1, DDX18, DEPDC5, DHPS, DIS3, ECT2, EFL1, EPM2A, EQTN, FCHO2, FERMT2, FGB, FGF14, FGF9, FSCN1, GNA13, GPS2, GSDME, HELLS, ID2, INO80C, ISCA1, KCNH5, KIF14, KIF23, KLF4, LAG3, MAN2A1, MGLL, MIS18A, MT3, MTOR, MYH15, NSUN3, OBSCN, OR8J3, PAFAH1B3, PCYT1A, PDHX, PDP1, PELP1, PICALM, PLCG2, PLOD3, POM121, PPP1R3C, PRKCB, RBMS3, RERG, RND1, RNF141, RORA, SCD, SCUBE1, SLC27A5, SRRT, SS18, SS18L1, TRIM28, TTPA, TWF2, TXNRD3, UNC13B, USP25, USP42, USP6, VPS11, VRK1, WDR4, WT1, XRCC5, ZNF365, ZNF462

Column: NIHMS1554664-supplement-Sup_DataSet_6.xlsx-GO_Neuron_ASD-Unnamed_56
Genes (85): ABCG5, ACTR1A, ADAP1, ADIPOQ, AFG3L2, AGAP2, ANK2, APCS, ARSB, ATP1B1, BBS7, CACNA1A, CAMSAP2, CARD11, CCR2, CEACAM1, CEMIP, CEP131, CHD1, CIB1, CLASP1, CMTR2, COQ5, CYGB, DLG1, DNM1L, DNM2, DNMT1, DYNLL1, EGLN1, EIF2B5, EIF2D, ERO1A, ETFDH, FBXO3, FIBP, FZD5, GADD45A, GALNT5, GCKR, GFI1, HACD1, HACD3, HMGA2, HSCB, IL6, JUP, KDM4C, KPNA3, MMAA, MRPS18A, NACA, NECAP2, NEDD4, NOP14, NSF, OR5I1, PAEP, PCDH12, PDE9A, PLPPR5, POLR3K, PSMA2, PTK2B, RAE1, RALB, RASAL3, RERE, RGS1, RPAP2, RPS5, SDCBP, SEC14L2, SHISA8, SNW1, STRN, STYX, TAL1, TMEM170A, TNFSF11, UBQLN4, UNC13A, USP16, VDAC1, VPS37B

Column: NIHMS1554664-supplement-Sup_DataSet_6.xlsx-GO_Neuron_ASD-Unnamed_57
Genes (86): ALDOA, ALOX15, ANP32E, ARHGEF10L, ARMC7, BCDIN3D, CACNA1A, CACNG8, CAD, CALM1, CIT, CLDN5, CPB2, CYP27A1, CYTH2, EIF2A, ENO1, EPHA4, GAPDH, GATA3, GCKR, H3-3A, HACD3, HAP1, HIF1A, HLCS, HS6ST1, HVCN1, HYAL3, ICAM1, ICAM3, IL2RA, ITGAV, JUP, KAT2B, KCNJ3, KIF11, KIF16B, KIF3B, LDLRAP1, LRP6, LZTS3, MITD1, MKNK2, MTHFR, NFYB, NMNAT3, NPPC, NPRL2, NSFL1C, NUTF2, OR1F1, PDE1B, PDHB, PIK3IP1, PLCZ1, PLEKHA1, PLK1, PRDM14, PRMT7, RAC1, RASA1, RB1, RIGI, RNF8, RTRAF, SCN1B, SGIP1, SGSM3, SHISA9, SLC26A6, SLC37A4, SMARCA2, SMURF1, SOD1, SPATA2, SQSTM1, STK11, TFDP1, TRIM32, TRPM4, TXNRD1, UBE2L6, USP3, WDR82, YTHDF1

Column: NIHMS1554664-supplement-Sup_DataSet_6.xlsx-GO_Neuron_ASD-Unnamed_58
Genes (85): ABCG8, ABRA, ACAD9, ACAT1, ACTB, ACTN2, APOB, APP, ARL2BP, ARL8A, ATP2B1, BACH2, BAX, BBS4, BCL11A, C1QTNF1, CACNA1C, CAMSAP1, CAV1, CCND2, CENPE, CHUK, CRIPT, CRISP1, DDX24, DYNLL1, EGF, EIF2B5, ETS1, EZH1, FASN, FBLIM1, FBLL1, FGF4, FLI1, FLT3LG, GATA3, GBF1, GLCE, GNA12, GPSM1, GUF1, HAAO, ISCU, KCNA10, LRP1, LRTM1, MAPK1, MAPRE1, MET, METTL2A, MGST2, MSRB1, MUTYH, MYCBP, NUP62, OR2C1, P2RX7, PBRM1, PDXK, PFKFB2, PFKFB4, PIKFYVE, POLR2H, PSEN1, PTCH1, PYGO2, RAB1A, RANGAP1, RNF111, RPS24, SAMTOR, SGCB, SHANK3, SRMS, SUN5, SYNJ1, TNR, TPI1, TRIM25, TSPO, WDFY3, WDR45B, ZC3H14, ZP3

Column: NIHMS1554664-supplement-Sup_DataSet_6.xlsx-GO_Neuron_ASD-Unnamed_59
Genes (82): ACACB, ACIN1, AHSA1, AKT1, AP2M1, BOLL, CACNA1H, CACNB2, CAPZB, CD209, CHMP4B, CNOT3, CXCL12, D2HGDH, DEFB126, DHX32, DLG1, DNMT3A, EIF3L, ELOVL6, ENO2, FBXL4, FDX1, FLAD1, FOLH1, FYCO1, GAS6, GBE1, GTF2H2, HHEX, HSP90AA1, INHA, KCNH1, KHSRP, LAT, LIMK1, LRP1, MAST2, MBD2, METTL6, MSRA, MYH10, NCKIPSD, NCOR1, NDST4, NOS1, NSD2, NT5E, OR13J1, PARK7, PDGFB, PEX14, PEX19, PFN1, PLCG1, PRIMPOL, PRKACA, PSMD11, RAB15, RAB3C, RAB3GAP1, RALB, RAP1GAP, SEC24B, SELENOT, SF1, SMARCA5, SNCA, SNX5, STK36, TEX14, TGM3, TMOD3, TRIM16, TSC2, TWF1, TYW5, UBXN11, VAPB, VIRMA, WDR43, WDR82

Column: NIHMS1554664-supplement-Sup_DataSet_6.xlsx-GO_Neuron_ASD-Unnamed_60
Genes (82): ABCC6, AIFM3, ALKBH8, AMN, AOAH, ARHGEF1, CACNB3, CDCA7L, CDK1, CFHR2, CTNNA3, CTRC, EFL1, EGF, EGR1, EIF3H, ELAPOR1, EXOC1, FAP, GNA14, GNG13, HAND2, HCN3, HIF1AN, IFI16, IMPACT, INO80C, INPPL1, KANK1, KCNH1, KHSRP, KIF25, LRAT, MCCC1, METTL2B, MTMR3, MYH11, MYOCD, NKX2-2, NME2, NME8, NSUN6, NT5C, NUDT12, OPRD1, OR10G3, PDP2, PGM5, PHF12, PIWIL4, PKP4, POLDIP3, POMC, PPARGC1A, PPP3R1, RB1, REXO2, RGS9, RIN3, RNF20, RNF7, SACK1D, SEPHS1, SLC12A5, SMURF2, SNAPIN, SPTLC1, SRC, STRN4, TAPBPL, TENT2, TMEM74, TNFRSF11A, TP63, TPBG, TRIP11, TRPS1, TUBGCP3, TXNDC8, XRN2, YES1, ZFAND2B

Column: NIHMS1554664-supplement-Sup_DataSet_6.xlsx-GO_Neuron_ASD-Unnamed_61
Genes (82): AKT1, ALKBH3, APPL1, ARHGAP5, ARL5C, B4GALT2, BAX, CAMK1, CDH17, CDKN1A, CGAS, CLTC, CLVS2, CNGA3, COMT, CYP19A1, DCAKD, EEF1A1, EIF3D, EIF3M, ERG, FBN1, GFPT2, GNG11, GPD2, GRXCR1, GSTZ1, ICE1, IL10, ING4, KLHL18, LARP1, LILRA4, LMOD3, LUM, MCAM, MEF2C, METTL3, MFN2, MTHFD2L, MUL1, MYH7, NIBAN2, NOLC1, NRCAM, OR6F1, P2RX1, P2RX7, PABPN1, PAWR, PCSK2, PFKFB4, PIWIL2, PRKCD, PTGS2, PTPRB, PYGO1, RAPGEF1, RBBP8, RNF112, S1PR2, SDK1, SLC2A4, SLC30A1, SOD1, SPINK2, TBCK, TIGAR, TMEM108, TP53, TP53INP1, TRMT6, TRMT9B, TUBGCP6, TXNRD2, UBR5, UCP1, USP33, USP46, VPS28, XRN2, ZNF703

Column: NIHMS1554664-supplement-Sup_DataSet_6.xlsx-GO_Neuron_ASD-Unnamed_62
Genes (78): ACSF3, ACTG1, ACTN2, ADAMTS2, ALKBH1, AP2A2, ARFGAP1, ARL8A, ASCC1, CACNA1B, CAMSAP3, CCDC136, CCNK, CFL2, CHRNB4, CITED2, COQ10B, CYP1B1, DNMBP, DYRK3, EDN1, EIF2AK4, EIF4E, EIF5B, FEZ1, GABRP, GCG, GLI2, GNGT1, HAND2, HNF4A, IFI30, IGSF22, ITGA6, KATNAL1, KERA, KLC1, KLF4, KLHL24, KRT8, LEO1, LYN, MCOLN1, MIP, MSH2, NDOR1, NPM2, NTRK2, NUDT5, OR5AU1, OSBPL1A, PARD3, PDE11A, PHGDH, PSEN1, PTPRC, RAPGEF2, REN, RNF138, RPL6, SENP6, SGPL1, SLC25A32, SLC6A4, SMAD4, SQSTM1, SRP54, STX12, TACC1, TET2, TGFB1, TRMT61A, TTBK2, UBXN2A, USP16, USP5, XRCC3, ZFYVE1

Column: NIHMS1554664-supplement-Sup_DataSet_6.xlsx-GO_Neuron_ASD-Unnamed_63
Genes (77): AARS1, ABCG8, ABL1, ACSL5, ACTB, ANKLE1, APOA5, ARHGAP35, ARL2BP, ATF5, AVP, BRD8, BZW1, CCL2, CCN3, CCND2, CDH2, CHST4, CYP2C9, DLG2, DPYD, DTX1, EIF5, ELOC, EXOC1, FAM111A, FGFR1, FLRT1, FNBP1, FOLR2, FYB1, GATAD2A, GBF1, GP1BA, HEY1, HIP1, HOXD9, IGFBP5, INO80, INPP5K, ITPKB, JPH2, KIF1C, KIF2C, KIRREL3, KLK8, LARP4, LEMD3, MITD1, MTDH, MYO1G, MYO3A, NEB, NOP53, OR4K14, OSBPL6, P2RX7, PDILT, PIP4K2C, PNN, POLL, PRKAG3, PTGS1, RAB3GAP2, RALB, RBBP4, SCN3B, SNX3, SRXN1, TBXT, TET1, TF, TMC2, UBE2I, UBXN1, USP33, XRN2

Column: NIHMS1554664-supplement-Sup_DataSet_6.xlsx-GO_Neuron_ASD-Unnamed_64
Genes (77): ABCA12, ACADSB, ACTG1, ACTR8, ADGRL3, ALKBH4, AMN, ANKRD1, APBB1IP, APOA4, ATG101, AXIN1, BANF1, BICD1, CACNA2D4, CANX, CDK5RAP2, CLTC, COBLL1, CYLD, CYP19A1, CYP2C8, DACT1, DDX17, EEF1A1, EEF1A2, EIF5A2, ELOVL2, ERCC2, FAAP20, FGF20, FOXA1, GBP4, GNAI1, HNRNPK, HOXB8, HOXD10, JMJD1C, KDM2B, KIF1A, KRT8, KYNU, LCMT2, MACROH2A1, MAP2K6, MARCHF1, MBD6, MTG2, NEU2, NFATC4, OR4K15, PALMD, PBRM1, PCBP4, PDE6A, PRKAA1, PRKG1, PUS7, RABL3, RARB, RNF31, SCFD1, SCN9A, SGCD, SHOC2, SIRT1, SLC18A3, SLC1A3, SLC25A38, SPRY2, SUMO1, TAL1, TDG, TIRAP, TNPO2, UGP2, WDR81

Column: NIHMS1554664-supplement-Sup_DataSet_6.xlsx-GO_Neuron_ASD-Unnamed_65
Genes (76): ACOT7, ACTN2, APOB, ATG4C, B2M, BLOC1S4, BTBD8, CACNA1C, CAVIN4, CCNE1, CD320, CEACAM1, CEP44, CLDN5, CTDNEP1, DMC1, DST, EEF1A2, EIF4A2, ERC1, EZR, FCGR1A, FIGNL1, FTH1, GHSR, GNAZ, GNL3, GOLGA3, H3-3A, HSPG2, KAT2B, KCNC1, KDM2A, KLF4, KLK14, KPNB1, MAP1S, MYO7A, NCAPG2, NEIL1, NPRL3, OSGEP, PABPC4, PAFAH1B2, PALM, PAPSS2, PDE6B, PIAS2, PIK3R2, PITPNM1, PLK1, POLR1C, PRKAG3, PRPF6, PYGO1, RAMAC, RAPGEF3, RB1, RNF19B, SPR, SRPRB, TAS2R1, TCF7L2, TET1, TMF1, TRIB3, TWF1, TXNRD3, UBXN7, UCN, UNC13A, USP4, UTRN, VCP, WAC, WFS1

Column: NIHMS1554664-supplement-Sup_DataSet_6.xlsx-GO_Neuron_ASD-Unnamed_66
Genes (77): ADCY2, ADCY3, ADCYAP1, AGO1, AGTR1, AOX1, ASPHD1, ATG16L2, BECN1, CAMSAP1, CD2BP2, CD59, CDK5RAP1, CHMP2B, CHMP4C, CHMP6, CHRNA10, CRNKL1, CSGALNACT1, DNAJB6, DNAL4, DSCAM, EIF5B, FBXO2, FSD1, FTO, GATAD2A, GCG, GMPPB, GNA12, GOLGA2, HACD2, HNRNPC, HTR2A, ITGA8, JAK2, KCNA6, KCND3, KCNJ1, KMO, LIPE, LMBRD1, LMOD2, LPIN1, MEN1, MFHAS1, MRPL15, MYO6, NECTIN2, NKX6-1, OLFM1, PASK, PDE1B, PEAR1, PGC, PICK1, POU6F1, PRKCD, PTPRD, RANGRF, RASAL1, RHOBTB3, RIMS1, RNF168, SCD, SEC24D, SLC26A3, SMAD3, SNX9, STIM2, TAS1R3, TBX6, TSC2, TSLIG3B, TXNRD1, UCHL1, WDR48

Column: NIHMS1554664-supplement-Sup_DataSet_6.xlsx-GO_Neuron_ASD-Unnamed_67
Genes (75): ABL1, ACP2, AKR1A1, ANKLE2, ANKRD33, AP1S3, AP2A1, APOE, ASAP1, ATG14, ATP8B3, B3GAT3, BCL2, CELF4, CLOCK, COL16A1, CRH, CST2, DAG1, DAZL, DDO, DLD, DLG4, DNAJA3, DNMT3L, EIF4A1, EPHB1, ERC1, FAP, FCN1, FEM1A, FLT1, GATAD2A, GEM, GLI3, GNB1, HBB, HNRNPU, HSD3B7, HTD2, IFIH1, INO80D, INO80E, ITGA2, KCNJ1, KIF5A, KLHL12, MAP1B, MC3R, MERTK, MFHAS1, MMADHC, MTHFR, MYH9, NEFH, NF2, P2RX3, PARP16, PBRM1, PGM1, PHYHD1, PLEK, POLE, PPP1R16B, PPP3CA, RAB24, RAB35, SIRT1, SYNPO, TDRD1, TGFB1, TNFAIP1, TPH2, UBAP1, ZNF415

Column: NIHMS1554664-supplement-Sup_DataSet_6.xlsx-GO_Neuron_ASD-Unnamed_68
Genes (76): AACS, ABL1, AGO1, ANXA1, ARF6, CDK6, CEBPG, CHD3, CST1, CTRB1, CYP11A1, DAZL, DES, DHCR7, DIRAS2, DNAJC3, DYNC1I1, EDN1, EIF4E3, EPHB2, ESRRB, EXT2, FZD7, GABARAP, GHRL, GLUD1, H1-0, H3-4, KCNA1, KCNE4, LAMTOR1, LEPR, LONP2, LOXL3, LRP10, LYN, MAEL, MALT1, MICAL3, MTUS2, NLRP12, NSUN3, NT5E, OPRL1, P4HTM, PALM, PKDREJ, POLI, POLR2A, PRDM5, PSMA7, PSMC6, PSMD14, RAB10, RAB3C, RAPGEF2, RGS16, RNF146, RPUSD4, SEC61B, SIRT1, SMAD3, SNAP25, SNX4, SYNPO2, TAL1, TBC1D17, TECR, TMEM175, TNS1, TRPM4, WDFY1, WDR73, WDR82, XIRP1, XPO1

Column: NIHMS1554664-supplement-Sup_DataSet_6.xlsx-GO_Neuron_ASD-Unnamed_69
Genes (76): ABRAXAS2, ACADM, ADA2, ALOXE3, ARHGEF17, ARSA, ATP6V1D, BMP6, CATSPER3, CD8A, CEACAM1, CHCHD1, CITED2, COQ6, CTRB2, CTTN, CYP1A1, DAG1, DVL1, EHMT1, EIF5A2, EMC6, FBXL5, FCHO2, FOXA2, GUCY1A2, HAP1, HEG1, HS2ST1, HSF4, IFIH1, INO80E, INPP5F, ITGB3, KALRN, KCNN3, KDM3A, KIT, KLHL14, KRAS, LAT2, MACROH2A2, MDM2, ME2, METTL3, MRPS31, MTAP, MYH10, NEUROD1, NFRKB, NGF, NTSR1, OLFM1, OR9K2, OTUB1, PARP1, PDGFRB, PLEC, PRODH2, RAPGEF3, RASAL3, RASEF, SH3GLB1, SIGLEC10, SIN3A, SMPD2, SMPD3, SNX17, SSTR1, TENT5C, TEX101, TNPO1, TRIM58, TSSK6, TYRO3, WASL

Column: NIHMS1554664-supplement-Sup_DataSet_6.xlsx-GO_Neuron_ASD-Unnamed_70
Genes (73): AAGAB, ACOT7, ADORA2A, ALOX12B, ARC, ARFGAP1, ATF2, ATG4D, ATP1A4, BAX, BBS5, BMS1, BPTF, BTD, CHRNB2, CYP1A2, DNM2, DTX1, DUSP10, EEF2K, ELOVL3, ENTR1, EPS15, FANCC, FGF12, GFM2, GGT5, GRAP2, HACE1, HS3ST3A1, HUS1, INO80B, ITPKB, ITSN1, JUP, KCNJ16, KIF5A, KLHL22, LARP6, LZTS2, MADD, MAP1B, MLYCD, NFRKB, NTPCR, NUMB, OR10A3, P2RY1, PIBF1, PITPNB, PLA2R1, PML, POLR2E, POLR3C, PRDM14, PRKCB, PSMC1, RAB3C, SATB1, SENP1, SIMC1, SLC2A1, SLC2A4, SMAD2, SPTBN1, SYDE1, TDRD1, TMEM217, TPT1, TRIM32, TRIM46, ULK1, WIPI2

Column: NIHMS1554664-supplement-Sup_DataSet_6.xlsx-GO_Neuron_ASD-Unnamed_71
Genes (73): ABRA, ALOX15B, ANKRD27, ANXA2, AVIL, BNIP3L, CACNA2D1, CATSPERB, CCDC66, CCDC88A, CD1D, CECR2, CHD8, CHMP5, CHRNA4, CHST9, CKS1B, CTDSPL2, DDC, DMTN, DNM2, EARS2, ENC1, EOMES, ESRRA, FOXM1, FTO, FYCO1, GAD1, GNA14, GNAT2, GPR17, IL2RB, IPO11, KAT5, KMT5A, LDLRAP1, LMF1, MAVS, MEF2C, MRPL58, MSRB1, MTA2, MTF2, MYH11, MYH15, NUS1, OR10A4, PANK3, POLR1D, PPP1CA, PPT1, RAB8B, RNF170, SHANK1, SLC23A1, SLC27A5, SMAD3, SMARCB1, SMC3, SNAP29, SNX4, SRPK1, SUFU, SUMO1, TANK, TMEM150B, TREH, TRUB2, UPB1, USP34, WBP2NL, ZFYVE19

Column: NIHMS1554664-supplement-Sup_DataSet_6.xlsx-GO_Neuron_ASD-Unnamed_72
Genes (73): ADAM20, ADAR, ADD1, ANGPT1, APC, CACNA1S, CD1A, CD40, CHD5, CYP4B1, DCTN1, DDX4, DEPDC5, DES, DNM1L, DUSP5, EEF1A1, ELOB, EPB41L2, EPHB2, EXOSC10, GCG, GFM1, GGTLC2, GHRL, H1-7, HAL, HOXD9, IFT122, ILDR1, IP6K1, IRAK3, KCNMA1, KIF3B, KPNB1, MAPK15, MDM2, MFHAS1, MTHFD1L, MYC, MYO10, MYO18B, NCAPG, NCF1, NDN, NELFA, NUDT21, OGFOD3, OR10A2, PARK7, PASK, PC, PES1, PIK3R2, PITX2, PLCB4, PLK1, RAB4B, RASAL1, RBBP6, RBSN, SCN5A, SHANK2, SIRT1, SMARCC1, SNRNP70, STBD1, STUB1, TNKS, UBXN2A, UPB1, UPF3A, YRDC

Column: NIHMS1554664-supplement-Sup_DataSet_6.xlsx-GO_Neuron_ASD-Unnamed_73
Genes (72): ADO, ANXA1, ATG9B, ATP13A2, C10orf71, CATSPERG, CD1B, CDK5RAP3, CITED2, CYP2D6, DHX35, DOCK3, DOCK9, EFNA1, EIF5B, ESRRB, GNG4, GSTP1, GTPBP1, H3-4, HOOK1, HOXD10, IL6ST, INA, IQGAP2, JMJD1C, KCNS2, LDLRAP1, LMX1A, MMD2, MPLKIP, MTFMT, MYL5, NEIL2, OR7G3, PARK7, PDCD4, PLEKHB2, PPP3CA, PRIM1, PXYLP1, RAB21, RAB3A, RAB3GAP1, RBL2, RUVBL1, SF3A2, SGCZ, SIRAL1, SLA2, SLC19A1, SMYD3, SNCA, SNU13, SPG21, SUN1, SYNDIG1, SYT6, TAL1, TAL2, TBC1D14, TCEA2, TRIM24, UBA5, UBE2N, UBIAD1, UCHL5, WASF1, WFIKKN2, XBP1, YAP1, ZBTB16

Column: NIHMS1554664-supplement-Sup_DataSet_6.xlsx-GO_Neuron_ASD-Unnamed_74
Genes (73): AACS, ABCG5, ADAM30, ADI1, ALOX15, APOA2, APOBEC3H, APOE, ARHGAP35, ARID5B, ASH1L, ASZ1, ATF5, B3GNT7, BORCS5, CACNA1D, CACTIN, CCND1, CD209, CDC20, CEP350, CTNNBIP1, CYP4V2, DAB2IP, DPPA3, DYNC1I1, EGFR, EIF1, EIF3J, ERMN, FBXO7, FZD5, GCKR, HELT, KATNAL1, LACTB, LIAS, MIB1, MTCL1, NHEJ1, NPLOC4, NTSR1, NUP88, OR7G2, OTULIN, PAPSS2, PATZ1, PCCA, PDE4DIP, PDXP, PEDS1-UBE2V1, PIK3C2B, PLCZ1, PLEK, POLR2F, PPP1R3C, PRKD1, PTAFR, PTPRC, RASGRF2, RHOH, RPH3A, SIPA1L3, SMARCC1, SNX5, STAC3, SUMO1, SUZ12, SYCP1, TBXT, TEC, TRIM58, XBP1

Column: NIHMS1554664-supplement-Sup_DataSet_6.xlsx-GO_Neuron_ASD-Unnamed_75
Genes (72): ABCG1, ACE, ACP2, AMER2, C1QL1, CAMK2G, CBLN1, CCT7, CHRNA4, CLCN1, CLIC4, COL1A1, CYP39A1, DAB2IP, DCTN1, DDX17, DMC1, DUSP6, EIF1AD, EIF3E, ENPP3, FAF1, FICD, GBP4, HADHA, HMOX1, IGF2R, IGSF22, KCNJ6, KIF16B, LAMP1, LBX1, LONP2, MAP1A, MCAT, MED20, MPP4, MTA1, MYO1G, MYOG, NABP2, NCSTN, NFASC, NLRC4, OR1M1, PARK7, PAX5, PDGFRB, PDIA2, PGR, PIWIL2, PLA2G4A, PRDM2, PRPF31, PTK2B, RAB31, RASA4, RGS8, RPL6, RPS9, RUVBL1, RUVBL2, SHMT1, SMARCC1, SQLE, ST3GAL2, TDRD9, TIMELESS, TNRC6B, TTC8, USP35, VEGFC

Column: NIHMS1554664-supplement-Sup_DataSet_6.xlsx-GO_Neuron_ASD-Unnamed_76
Genes (72): ABCC1, ACAN, ACOX3, ADD3, AP2M1, ARL5A, ARSA, BCL6, BIRC5, BRCA2, CDCA3, CDK5RAP2, CTBP2, CTH, DACT1, DNAJC2, ECD, EEF1A2, EEF1D, EEF2K, ELL, EPS8, ESR1, FLVCR1, GALT, GCN1, GFM1, GHRL, HIF1A, HOOK1, IDO1, ITGB5, KCNJ15, KLHL31, KMO, LAMA2, LCN2, MIS18A, MTHFR, MTMR6, MTMR9, MYOG, NBR1, NEB, NOG, NTMT2, OR4D5, P4HB, PDCD6IP, PDGFB, PLK3, PRKCD, PRKN, RPE65, RTCB, RUVBL2, RYK, SBF1, SERPINE2, SOX11, SPAG8, SWI5, SZT2, TNFAIP3, TTC21A, TTLL7, TUT7, TXNRD1, WEE2, YWHAE, ZFYVE1, ZNF365

Column: NIHMS1554664-supplement-Sup_DataSet_6.xlsx-GO_Neuron_ASD-Unnamed_77
Genes (71): ADAP1, AKAP7, AKT2, APOA1, ASCL1, ATP8B4, B4GALT5, BAP1, BLK, BSN, CD244, CDK1, CHMP1B, CLN3, CRPPA, CYP17A1, DCUN1D3, DICER1, DKKL1, DNAJA3, DYNLRB2, ECT2, ENKUR, EP400, FHL3, G6PC3, GATA2, GDF9, GFI1B, GNL3, HBP1, HECTD3, HIF1A, KCNB1, KDM4D, KIF13A, KIF15, MTOR, NSUN6, OR2K2, P2RX7, PAWR, PLEKHG2, PML, PPARA, PPP1R1B, PPP3CA, PPP3R1, PSMB4, PTK6, PXN, RAB35, RBBP5, REST, RNF31, RPS5, SHMT2, SLC25A16, SMARCA5, SNX20, TDRD5, TMEM165, TOP1, TRMT10C, TRMU, TRPC6, TSPO, TTLL1, TUFM, UCHL3, ZBTB16

Column: NIHMS1554664-supplement-Sup_DataSet_6.xlsx-GO_Neuron_ASD-Unnamed_78
Genes (69): ABR, ADCY3, AKT2, ARRB1, ASCL1, B4GALT3, C1QL3, CACNA1A, CACNA1C, CBLL1, CD28, COQ8B, DLG4, DNAJB6, DR1, EIF2S3B, ERAP2, EXOC1, FAT1, FBXL12, FXYD5, GIGYF2, GNG12, HM13, HMGB2, HNRNPU, HPDL, IMPA2, KCNE2, LRRK2, MTHFD1, MTMR3, MYO7A, NBN, NBR1, NEDD9, OR2A4, OR2M4, OTUD4, P4HA3, PAPOLB, PFKFB2, POLG, POLR2A, RAD23B, RHOBTB3, RPS19, RTKN, SAMD15, SCN5A, SGIP1, SHH, SIRT4, SMAD3, SS18L1, SSH1, STX4, STXBP6, STYX, TAX1BP3, TCN2, TNRC18, TYRO3, UBB, UBQLN1, VAMP8, YY1, ZC3H14, ZPR1

Column: NIHMS1554664-supplement-Sup_DataSet_6.xlsx-GO_Neuron_ASD-Unnamed_79
Genes (65): ACTG1, ALKBH1, ATP4B, AVP, BNIP2, CACNB2, CAMK4, CASP3, CCNB1IP1, CFHR1, DDI2, DOK1, EIF3C, ENY2, EP300, EZR, FPGT, GEM, GRIN2C, GSTP1, GTPBP2, HCK, HMGN1, HS3ST6, IST1, KAT6B, KDM1B, KIF5B, LIMK1, LTBP4, MCM4, MOGAT1, MRPL23, NEUROG1, NLRX1, NPM1, NUMA1, NUP98, OR1L6, PDPR, PFKFB2, PIK3R4, PKD2, PLEKHA2, PLOD2, PTPRF, RAB10, RAB11A, RAB8B, RAPGEF4, RBPJ, RNF112, RNF8, RPL18A, SAMHD1, SENP5, SGK1, SLC52A2, SNAP25, SYK, TET3, TGFB1, TICRR, TRPC3, VMA22

Column: NIHMS1554664-supplement-Sup_DataSet_6.xlsx-GO_Neuron_ASD-Unnamed_80
Genes (69): ABCA1, ACSL3, ADCY10, ALKBH3, ANXA2, ATP6V1D, B2M, B3GNT9, CARD18, CD59, CHL1, CHMP4B, CITED2, COA3, COPS5, CTDSPL, CYP2U1, DICER1, DIRAS2, DLD, E2F1, EIF4A2, EIF4ENIF1, ENTPD4, ERCC2, FBXL2, HOMER2, HS1BP3, HSPB1, IDO2, IFNG, KIF20A, KIF23, LHPP, LRTM2, MAP3K1, MCRS1, NCOA1, NLRP3, NUDC, NUP62, OR1L3, PCK1, PDE4B, PHF19, PLCZ1, POLG2, RASGRP1, REC8, RND1, SATB1, SDC3, SELENOP, SH3GL3, SOS1, STAT3, STX17, SULT2A1, SYT9, SYTL2, TNFSF11, TNRC18, TP53, TPCN2, TPK1, TRIB3, TRIM28, UNC13D, WASL

Column: NIHMS1554664-supplement-Sup_DataSet_6.xlsx-GO_Neuron_ASD-Unnamed_81
Genes (64): AGFG2, AHCY, ALKBH2, AP1G1, BCL11A, CACNA1A, CACNB3, CALB1, COP1, CPNE3, CSK, DHCR24, EIF3B, EIF3C, ENPP1, FGF21, GATAD2A, HAP1, HNRNPK, HSP90AB1, HTT, ICAM1, KCNJ2, KCNN3, KLHDC8B, LRRC38, MRAS, MYH14, MYO7A, NAGK, NCR1, NDRG3, NDST3, NOX4, NR3C1, NRGN, NUP107, NUP50, OR1N2, PARVB, PHGDH, PLPP5, PPEF2, PRORP, PTGIS, PUM1, RASEF, RHOD, RPS14, RUVBL2, SATB1, SIN3A, SPTLC2, TARBP2, TCEA1, TIPE2, TUBGCP4, UBE2D2, UBXN2B, USP45, USP8, WASHC2C, WDR35, ZMIZ1

Column: NIHMS1554664-supplement-Sup_DataSet_6.xlsx-GO_Neuron_ASD-Unnamed_82
Genes (64): ABL1, ACOT8, ADORA1, AGTPBP1, AIMP2, ATP1A3, BCO2, BMS1, CASC3, CD276, CDK5RAP1, CNGA3, COMMD1, CPEB1, CTTN, DCTN5, DNAAF10, DUOX2, EP400, FOXA2, GALR1, GDNF, GLE1, GOLGA3, HIF1A, HK2, HTR2A, INTS7, JAM3, KANSL1, KCNT2, KIF11, LIN7B, MAP1LC3C, MAPK14, MFGE8, MOCS3, NDST2, NEK4, OBSCN, OR1N1, PIAS3, PIK3R2, PLA2G6, PLCG1, PLPPR1, PPP1CC, PRSS1, PTPRF, RAB1A, RAB6A, RALGPS2, RUVBL2, SRRT, STAMBP, SVIL, TBC1D13, TBC1D2, TCFL5, TET2, TRRAP, TUBB8B, XDH, ZFPM2
